Gene lists read by software from the paper's tables and supplementary files (Rummagene). Names were converted to human gene symbols, whatever the organism studied; row order is not kept.

Genes (10): PSTPIP1, CTSH, SLCO3A1, RASGRF1, MORF4L1, TJP1, RBFOX1, CDH2, GABRG3, NEGR1
Column: 12864_2025_Article_12002.nxml-Table_3-Gene

Paper: PMC12465292
